Gene lists read by software from the paper's tables and supplementary files (Rummagene). Names were converted to human gene symbols, whatever the organism studied; row order is not kept.

Genes (5): MYH3, TPM2, PIEZO2, FBN2, MYH8
Column: CRIM.DENTISTRY2013-187571.nxml--New_label
Caption: disease [1, 3]. Ten different arthrogryposes have been described till date [1, 3, 4] (**Table 1**)  Classification of distal arthrogryposesDA1DA2ADA2BDA3DA4DA5DA6DA7DA8DA9DA10

Paper: PMC3787647
